Source: Rummagene, which extracts columns of genes from supplementary tables. Genes are given as human symbols even where the study used another organism, and not in the table's order.

Genes (26): ALKBH5, CBLL1, EIF3A, FMR1, FTO, HNRNPA2B1, HNRNPC, IGF2BP1, IGF2BP2, IGF2BP3, METTL14, METTL16, METTL3, PRRC2A, RBM15, RBM15B, RBMX, VIRMA, WTAP, YTHDC1, YTHDC2, YTHDF1, YTHDF2, YTHDF3, ZC3H13, ZCCHC4
Column: fonc-11-812785.nxml--Regulator; fonc-11-812785.nxml--Ensembl_ID
Caption: were included in subsequent studies, including ten writers, fourteen readers, and two erasers ( **Table 1**)  The list of the 26 m6A-related methylation regulative factors from publicationsENSG00000165819ENSG00000145388ENSG00000127804ENSG00000168228ENSG00000146457ENSG00000164944ENSG00000162775ENSG00000259956ENSG00000123200ENSG00000105879ENSG00000149658ENSG00000198492ENSG00000185728ENSG00000083896ENSG00000047188ENSG00000159217ENSG00000073792ENSG00000136231ENSG00000092199ENSG00000147274ENSG00000122566ENSG00000107581ENSG00000102081ENSG00000204469ENSG00000140718ENSG00000091542

Paper: PMC8762256
